Paper: PMC3905221
Source: Rummagene, which extracts columns of genes from supplementary tables. Genes are given as human symbols even where the study used another organism, and not in the table's order.

Column: tp2013111x2.xls-ProbesDE_AdjustedAgeAutoII_with-UCSC_RefGene_Name
Caption: Click here for additional data file
Genes (1470): A2M A2ML1 AACS ABCA3 ABCA4 ABCC2 ABCG8 ABO ABR ABTB3 ACACB ACP7 ACSM1 ACTA1 ACVRL1 ADAM11 ADAMTS1 ADAMTS17 ADAMTS8 ADARB2 ADCY1 ADCY9 ADGRB1 ADGRL3 ADPRHL1 ADSS2 AFF1 AFG3L2 AGBL4 AGK AGO1 AGRN AHRR AHSP AIRIM AJM1 AKAP1 AKAP10 AKAP12 AKAP5 AKR1B15 ALDH1A3 ALDH1L1 ALDH3B1 ALPL ALX1 AMOTL1 AMOTL2 AMZ1 ANAPC16 ANKDD1A ANKLE2 ANKRD11 ANKRD24 ANKRD33B ANKRD34A ANKRD35 ANKRD6 ANKS1B AOPEP AP2A2 AP3B2 AP5Z1 APEH APOBEC3B AQP2 ARAP3 ARF5 ARHGAP10 ARHGAP12 ARHGEF10 ARHGEF12 ARHGEF28 ARID5B ARK2C ARL2 ARL4D ARMC2 ARMC3 ARPC1A ASB8 ASIP ASPDH ASPHD2 ATF2 ATP10A ATP1A3 ATP1B3 ATP5PO ATP9A AUH AVPR1B B4GALNT1 B4GALNT3 B4GALNT4 B4GALT5 B9D1 BAG2 BAHCC1 BAIAP2L1 BAIAP2L2 BARHL2 BARX2 BBS1 BCL9 BDP1 BEST2 BICDL2 BLK BLTP3A BMP7 BMP8A BNIP3L BPI BPNT1 BRAF BRAT1 BRD3 BRSK2 BSN BTBD10 BTBD17 C11orf24 C19orf38 C1QBP C1QTNF4 C1orf159 C1orf174 C3orf52 C3orf70 C5orf52 C6orf141 C8orf34 CA5A CABLES2 CACNA2D4 CACNB3 CACNG4 CACNG8 CALHM4 CAMK1G CAPN12 CARMIL2 CASKIN1 CASR CATSPER4 CATSPERQ CAVIN1 CBARP CBLN1 CCDC12 CCDC13 CCDC141 CCDC144A CCDC163 CCDC17 CCDC27 CCDC47 CCDC60 CCDC86 CCDC88B CCDC88C CCK CCKAR CCND2 CCNI CCNP CCR1 CCSER2 CCT4 CD1B CD22 CD248 CD81 CD8A CD9 CDC14C CDC37 CDC42BPB CDC42EP5 CDC5L CDC73 CDH12 CDH22 CDK19 CDKAL1 CDX2 CELSR1 CEND1 CEP250 CEP41 CEP68 CERK CERS4 CERS6 CFAP299 CFAP418 CFAP46 CFAP77 CHAF1A CHCHD10 CHCHD6 CHI3L1 CHMP7 CHN2 CHPF2 CHRM3 CHRNA2 CHRNB1 CHST11 CHST3 CHST6 CHSY3 CIAO3 CILP2 CIPC CIT CKAP2L CLCNKB CLEC17A CLEC4G CLIC1 CLIC3 CLK4 CLMB CLMP CLN8 CLOCK CLPTM1 CLPTM1L CLVS2 CMBL CNBD1 CNIH1 CNIH2 CNNM4 CNOT12 CNOT2 CNOT6 COBL COG1 COG7 COIL COL18A1 COL21A1 COL22A1 COL23A1 COL26A1 COL9A2 COLEC12 COMMD4 COMMD8 COMP COPS4 COQ8A COX10 COX19 COX6B2 COXFA4L2 CPEB3 CPLANE2 CPLX2 CPLX3 CPN1 CPNE4 CPXM2 CRAMP1 CRB2 CREB3L1 CREBL2 CRH CRIP1 CRIP2 CRLF1 CROCC CRTAC1 CRX CRYGN CRYL1 CSAD CSPG4 CSPG5 CSRP2 CTNNA1 CUBN CUL1 CUL2 CXCL14 CXCR1 CYB5R1 CYC1 CYGB CYP27B1 CYP27C1 CYP2S1 CYP4F22 CYRIB CYTH3 DAAM1 DAAM2 DAB1 DAB2IP DCAF4L2 DCAF7 DCBLD2 DCUN1D1 DCUN1D3 DDA1 DDAH2 DDIT4L DDOST DDX39A DDX41 DDX5 DEAF1 DEFB123 DENND3 DENND5A DERA DGKI DICER1 DIP2C DIPK1B DIRAS3 DIS3L2 DLAT DLGAP2 DLGAP3 DLX3 DLX4 DMRTA2 DNAAF5 DNAJB6 DNAJC18 DNAJC9 DOCK2 DOCK7 DOT1L DPYSL4 DRC1 DRG1 DSCAML1 DTX1 DUSP14 DUSP7 DYDC2 DYNC1H1 E2F7 EBF1 EBI3 EDEM3 EEPD1 EFCAB14 EGFL8 EHD1 EIF2B5 EIF4EBP2 EIF5A2 EIPR1 ELAPOR1 ELL2 ELOVL4 EMC4 EMILIN3 EMP1 EMX1 EN2 ENC1 ENO1 ENPP7 ENTPD3 ENTREP2 EOGT EPAS1 EPB41L3 EPC1 EPHA1 EPHA10 EPHB4 EPN3 EPO EPS8L2 ERI1 ERICH1 ERN2 ESRRG ESYT1 ETV5 EVL EXD3 EXOC2 EXOC3 EXOC3L1 EXOC3L2 EXOSC4 EXPH5 EXTL3 F13B FAAP20 FAF1 FAHD2B FAIM2 FAM117B FAM193A FAM20C FAM43B FAM50B FAM91A1 FANCC FARSA FASTKD1 FAXDC2 FBXL17 FBXL22 FCGBP FERD3L FFAR2 FGD5 FGF20 FGF4 FILIP1 FLOT1 FMN1 FMN2 FMNL2 FOLR3 FOXA1 FOXF2 FOXJ2 FOXK1 FOXK2 FOXR1 FREY1 FRK FRMD4A FSD1 FUCA1 FXYD6 FYCO1 FZD3 FZD4 FZD5 G6PC1 GAB4 GABBR2 GABRB1 GABRG3 GAL3ST2 GAL3ST3 GAL3ST4 GALNT12 GALNT13 GALNT2 GALNT5 GALNT9 GAPDH GAREM2 GATA5 GATA6 GATAD2A GATM GBX1 GC GDNF GDPD5 GET4 GFPT2 GGT7 GHRH GIMAP8 GJA1 GJB2 GLCCI1 GLI2 GLIS3 GMCL2 GMDS GNA11 GNA12 GNB1 GNB2 GNG12 GNG7 GNPTAB GOLGA6D GOLGA8B GP9 GPBP1L1 GPHA2 GPR12 GPR137B GPR153 GPR37L1 GPR4 GPSM2 GPT GRAMD1B GRAMD2A GRID1 GRID2IP GRIK5 GRK5 GRM8 GSC GSR GSX2 GUCA2B GUCY1B1 H2AX H3-4 H3C4 H3C8 H4C3 HACD2 HAND1 HAPLN2 HCAR1 HCN1 HDAC2 HDAC4 HDDC2 HDGFL3 HECW1 HERC1 HES2 HES3 HHEX HHIP HHLA2 HIVEP1 HKDC1 HLA-DMB HLA-DQB2 HNF1A HNRNPH1 HOXA13 HOXA9 HOXB2 HOXB3 HOXB9 HOXC4 HOXD11 HP1BP3 HPD HS3ST2 HS6ST1 HSPA12B HSPA1B HSPA1L HSPA6 HTR1A HTRA1 HTRA3 HUNK HYAL4 ICAM1 ICOSLG IFI44L IFIH1 IFNGR2 IFRD2 IGDCC3 IGF1R IGFBP7 IGSF21 IGSF22 IGSF9B IHH IKZF1 IKZF4 IL10RB IL26 IL34 IMPG1 INHBB INO80 INO80D INPP5A INTS1 IRF4 IRS1 IRX5 IRX6 ISM1 ITGAE ITPR2 ITPRIP JAG1 JAKMIP3 JAZF1 JMJD1C JOSD1 JPH3 JTB KATNIP KCNB1 KCNC3 KCNE4 KCNH8 KCNIP3 KCNJ12 KCNJ3 KCNJ9 KCNK1 KCNK12 KCNK4 KCNK9 KCNQ3 KCNS3 KCTD5 KDM4B KEL KHDRBS3 KIAA0319L KIAA1671 KIAA1755 KIF1A KIF21B KIF26A KIF26B KIF27 KIF5A KIF5C KIRREL1 KLC3 KLF13 KLF7 KLHDC8B KLHL17 KLHL26 KLHL35 KLHL36 KLHL8 KNDC1 KPTN KRT34 KRT37 KRT6A KRT7 KRT9 KSR2 LACRT LAMA5 LAMC3 LAMP5 LATS2 LCE2A LCE2B LCTL LDB1 LDLRAP1 LELP1 LETM1 LGR5 LHFPL2 LHFPL5 LHX2 LHX5 LILRB1 LIME1 LIMS1 LIN28A LINGO1 LIX1 LMBR1L LMF1 LMNB1 LMX1A LMX1B LNPEP LNX1 LONP2 LOX LPCAT1 LPIN1 LRATD1 LRIT1 LRP4 LRP5 LRRC28 LRRC3B LRRC8E LRRFIP1 LSM10 LSM2 LSP1 LTBP4 LTO1 LY6G6D LY75 LYPLA2 LYRM9 LYSMD4 LYST MAFK MAGI2 MAMSTR MANBA MAP2K1 MAP2K2 MAP2K7 MAP3K6 MAP3K7CL MAP6D1 MAP7 MAPRE1 MAPRE3 MAS1L MB MBLAC1 MBOAT2 MCAM MCTP1 MCU MDC1 MDH1 MECOM MED25 MED26 MEF2D MEGF6 MEIS1 METTL2A MEX3B MFN1 MGAM MGAT4C MICAL3 MICALL2 MICB MICU3 MIER2 MINDY4 MLLT1 MMEL1 MMP17 MNT MORN1 MOS MPC1 MPI MRGBP MRGPRD MRGPRE MRPL23 MRPS31 MS4A10 MSGN1 MSI2 MSRB1 MSX1 MT1A MT1E MT1X MTARC2 MTCH1 MTHFD1 MTSS2 MTUS2 MUC6 MUCL3 MX2 MYCBP2 MYF6 MYH15 MYL10 MYL11 MYL6B MYLK4 MYO16 MYO7B MYOD1 MYOM3 MYPOP MYT1 MYT1L N4BP2 NAA25 NAALADL1 NAALADL2 NAB2 NACC1 NADK NAGLU NAGPA NALCN NANOS3 NAP1L4 NAPA NAV1 NAV2 NBEA NCAM2 NCAPG2 NCR3LG1 NDUFC2 NECAB2 NECTIN4 NEDD9 NEK7 NELFA NEURL3 NEUROG1 NFIB NFIX NHERF1 NIBAN1 NID2 NIPSNAP1 NIT2 NKAIN2 NKD2 NKX2-3 NLRC5 NLRP12 NMRK2 NMT1 NMU NOCT NOL11 NOVA2 NPTX1 NPTX2 NPTXR NPY NPY1R NQO2 NR1D1 NR2F6 NR4A2 NRROS NSF NT5C3B NTN4 NTNG2 NUB1 NUBPL NUDT5 NUMBL NUP153 NUP210 NUP42 NXN NXPH1 NXPH2 NXPH4 NYAP1 OAZ1 OCA2 ODAD1 OLFM2 OLIG2 ONECUT1 OPCML OPRK1 OR10A3 OR2J2 OR4X1 OR51D1 OR51E2 OR56A5 OR6K3 OR8S1 OR8U8 ORMDL3 OSBPL7 OSGEPL1 OTP OVOL1 PABPC3 PABPN1L PACSIN1 PADI1 PAK2 PAPLN PAPOLA PAQR4 PAQR9 PARP1 PARP6 PATJ PAX5 PAX6 PCDH17 PCGF3 PDCD6 PDCD7 PDE11A PDE3A PDK1 PDK4 PDYN PDZD2 PEAK3 PEAR1 PELI2 PELP1 PEMT PEX6 PFKP PGA4 PGBD5 PGD PGF PGLYRP1 PHACTR1 PHIP PHKG2 PHLDA2 PHTF1 PIANP PIEZO1 PIEZO2 PIGZ PIK3CD PIK3R1 PIK3R2 PIK3R6 PIMREG PIN1 PIP4K2A PITPNA PITRM1 PKN3 PKNOX2 PLA2G12A PLAAT4 PLCB3 PLCD1 PLCH1 PLCXD3 PLD2 PLEKHA6 PLEKHG1 PLEKHO1 PLIN5 PLPPR3 PLVAP PLXNA1 PLXNC1 PLXND1 PNPLA8 PNRC2 POFUT3 POGLUT3 POLD1 POLL POLN POMK POR POU2F1 POU6F1 PPM1D PPM1H PPP1R10 PPP1R12C PPP1R13B PPP1R14A PPP1R15B PPP1R26 PPP1R3G PPP2CA PPP2R2A PPP2R5A PPP2R5E PPP3CC PPP4R3A PPRC1 PRAG1 PRDM11 PRDM12 PRDM13 PRDM5 PREX1 PRG2 PRICKLE2 PRKAA2 PRKAG2 PRKAR2A PRKCA PRMT2IP PROKR2 PROP1 PROSER2 PRPF40B PRR23A PRRC2A PRRC2B PRSS48 PRTN3 PSD PSD2 PSD3 PSMC2 PSMD9 PTF1A PTGER1 PTGFRN PTGR3 PTH1R PTN PTPN23 PTPRG PTPRQ PUSL1 PXDN PXK PYY QPRT QRICH2 QTRT1 R3HCC1L RAB11FIP2 RAB11FIP4 RAB25 RAB31 RAB3A RAB5B RAB6C RAB7A RABEP2 RAI1 RALGPS1 RARG RASA2 RASA3 RASGEF1C RASL11B RASSF10 RASSF2 RAX2 RBAK RBFOX3 RBM20 RBM24 RBM47 RCBTB1 REEP3 RFTN1 RFTN2 RFX6 RFX8 RGPD2 RGS10 RGS6 RGS7 RHBDL3 RHEB RHOF RIMS3 RIN3 RINL RIPK2 RIPK3 RIPOR1 RMND5A RNF130 RNF220 RNGTT RNPEP ROBO3 ROCK1 ROR2 RORB RPA1 RPLP2 RPRM RPS10 RPS12 RPS16 RPS6KA2 RPS6KL1 RRAGC RRAGD RRAS RTN4RL1 RUFY1 RUMY2 RUNX1 RUNX1T1 RWDD2B S100A7A SAFB2 SAMD11 SAMM50 SAPCD2 SARAF SASH1 SATB2 SAYSD1 SBF1 SBK2 SCAMP2 SCARB2 SCHIP1 SCRT1 SCUBE3 SDCCAG8 SDHAF3 SDK1 SELENOM SELENOT SEMA3C SEMA5A SEMA6C SENP3 SEPHS1 SERHL2 SERINC2 SERPINB6 SERTAD4 SESN2 SETBP1 SETD1B SFRP4 SFSWAP SGF29 SGMS1 SH2B3 SH2D6 SH3BGRL2 SH3BP2 SH3GL1 SH3PXD2A SHANK1 SHANK2 SHANK3 SHD SHF SHH SHISA3 SHKBP1 SIAH1 SIAH3 SIK3 SIPA1 SIPA1L3 SIT1 SKI SKIC2 SKOR1 SLBP SLC12A7 SLC16A14 SLC16A8 SLC17A5 SLC1A6 SLC22A11 SLC22A2 SLC25A17 SLC25A20 SLC25A22 SLC25A30 SLC25A4 SLC27A1 SLC2A5 SLC30A8 SLC35A4 SLC35E2B SLC35F3 SLC36A4 SLC43A2 SLC47A1 SLC4A11 SLC4A2 SLC5A5 SLC5A7 SLC68A1 SLC6A1 SLC7A1 SLC7A5 SLC9A3 SLC9B2 SLFN12 SLITRK3 SLITRK5 SLMAP SMCO4 SMCP SMIM15 SNAP47 SNCG SND1 SNRPA1 SNTG2 SNX22 SNX27 SNX29 SNX32 SNX33 SOBP SORD SOX13 SP6 SPATS1 SPEG SPEM1 SPG7 SPHK2 SPOUT1 SPPL3 SPTBN4 SPTBN5 SRCIN1 SRRM4 SSC5D SSTR3 ST13 ST14 ST18 ST3GAL2 ST3GAL6 ST8SIA2 STAB1 STARD7 STARD9 STAT5A STK10 STK24 STK32C STK33 STMN3 STN1 STUM STX12 SULT4A1 SVIL SYCP3 SYDE1 SYNGAP1 SYNJ2 SYT16 SYT5 SYT7 TACC1 TAF4B TAFA5 TAMALIN TAS1R3 TBC1D1 TBC1D16 TBC1D20 TBC1D4 TBC1D8 TBCD TBX6 TCF7L1 TDRD7 TEAD1 TEAD2 TECPR1 TECTB TELO2 TENM2 TENM4 TEX2 TFAP2A TFAP2B TFAP2C TFAP2D TFR2 TGFBI TGIF2 THBS2 THOC1 THOP1 THY1 TIMELESS TLCD2 TLCD4 TLK1 TM2D1 TM4SF1 TM7SF2 TMCO4 TMED10 TMEM120B TMEM121 TMEM144 TMEM151B TMEM17 TMEM175 TMEM181 TMEM182 TMEM184B TMEM200C TMEM218 TMEM229B TMEM243 TMEM266 TMEM273 TMEM61 TMEM63A TMEM9B TNFAIP3 TNFRSF11A TNFRSF12A TNFRSF13B TNKS2 TNN TNRC18 TNRC6B TNS1 TNXB TOLLIP TOPORS TP53AIP1 TP73 TPPP TRAM1 TRAPPC10 TRERF1 TRIM11 TRIM15 TRIM27 TRIM40 TRIM44 TRIM56 TRIM58 TRIM62 TRIM65 TRIO TRIP10 TRIP12 TRPM2 TRPM5 TSKS TSNARE1 TSNAXIP1 TSPAN18 TTBK1 TTC12 TTC38 TTC39A TTC9B TTLL6 TUBA1C TUBB TUBB3 TUBB6 TUBGCP6 TULP2 TWF2 TWIST2 TXNDC15 UBALD2 UBLCP1 UBR2 UBR3 UBR5 UBTD2 UCN UGDH UGT2B15 UGT3A1 ULK4 UMPS UNC13D UNC45A UNCX UQCRB URAD USP22 USP35 USP36 USP39 USP40 USP42 USP43 USP47 USP49 USP7 UTP18 UTP25 UTP4 UVSSA VANGL2 VASH1 VAX2 VDAC2 VILL VIPR2 VPS26C VPS37B VPS53 VSTM2L VTI1A VWA7 VWC2 WAPL WBP4 WDR49 WDR74 WDR82 WFDC1 WFIKKN2 WIPF3 WRAP73 WSB2 WWOX XKR3 XKR7 XKR8 XTBD1 XXYLT1 XYLT1 YAE1 YARS2 YPEL4 YWHAQ ZAR1L ZBTB38 ZBTB45 ZBTB47 ZBTB9 ZC3H11A ZC3H3 ZC3H4 ZCCHC14 ZCCHC24 ZDHHC17 ZDHHC22 ZFAND3 ZFHX3 ZFP62 ZFP64 ZFPM1 ZFTRAF1 ZFYVE21 ZFYVE28 ZHX2 ZIC1 ZIC5 ZMIZ1 ZNF106 ZNF121 ZNF208 ZNF254 ZNF318 ZNF324 ZNF335 ZNF358 ZNF385D ZNF391 ZNF396 ZNF423 ZNF429 ZNF431 ZNF514 ZNF516 ZNF544 ZNF554 ZNF563 ZNF594 ZNF609 ZNF7 ZNF716 ZNF764 ZNF768 ZNF775 ZNF836 ZNF839 ZNF853 ZNRF1 ZSCAN1 ZSCAN21 ZSCAN5B ZSWIM4 ZSWIM6 ZYG11B
